Paper: PMC9050758
Source: Rummagene, which extracts columns of genes from supplementary tables. Genes are given as human symbols even where the study used another organism, and not in the table's order.

Column: v1.xml-TABLE_3-Chr
Genes (6): ATP1B2, CBX4, CFAP46, IL22RA2, MUC4, SOX11

Column: v1.xml-TABLE_4-CpG_name
Genes (7): ADGRA1, EIF4A1, POLR2A, SHBG, SPEM1, TBC1D16, TP53
